Source: Rummagene, which extracts columns of genes from supplementary tables. Genes are given as human symbols even where the study used another organism, and not in the table's order.

Genes (396): ABI3BP ABLIM3 ADAMTS15 ADAMTS16 ADARB2 ADRB2 AGT AHNAK2 AK7 AKAIN1 AKAP19 AMER3 ANGPT1 ANK1 ANKRD66 ANXA1 ANXA5 APLN APOBEC3B AQP4 ARHGAP29 ARMC3 ARSJ ATF3 ATP6V1B1 BICDL1 BMP8A BMPR1B BNC2 BTNL9 C16orf89 C17orf107 C1QL3 C1orf198 C20orf204 C6 C7orf57 CABCOCO1 CABP7 CACNA1A CACNA1I CACNA2D2 CACNG2 CACNG3 CAPS CARTPT CAV1 CAV2 CCDC102A CCDC85A CCDC88B CD38 CD44 CD55 CD58 CD8A CD9 CD99 CDH12 CDH18 CDH22 CDH7 CDKN1A CDKN2A CEBPB CEBPD CERKL CFAP126 CFAP144 CFAP161 CFAP206 CFAP45 CFAP52 CFAP54 CFAP73 CFAP74 CFAP77 CFAP90 CFB CHD5 CHI3L2 CHRDL2 CHRM2 CHST8 CHST9 CIMAP1B CIMAP3 CIMIP2B CKMT1B CLEC19A CLEC3B CLMP CLU CNTN2 CNTNAP2 CNTNAP4 CNTNAP5 COL7A1 CPNE5 CPNE6 CPNE7 CPZ CRACDL CRISPLD1 CRYAB CSMD1 CST3 CTF1 CTSO CUX2 CXCL12 CYBA CYBRD1 CYYR1 DAB2 DAW1 DCLK3 DDN DNAH9 DNAI3 DNAI7 DRC1 DRC7 DRP2 DTHD1 DYNLRB2 DYNLT5 EFHB EFHD1 ELAVL2 ELL2 EMP3 EPAS1 EPCIP EPHA10 EPHA8 EVA1C F2RL2 FAM216B FAM47E-STBD1 FAM81B FANK1 FAS FBLN7 FBXO32 FCGRT FGF17 FILIP1L FOSL2 FOXH1 FOXJ1 FSTL5 FUT1 GABRA1 GABRE GADD45A GADD45B GALNT15 GALNT18 GBP1 GBP2 GBP3 GCNT4 GDF7 GEM GFAP GJA1 GJD2 GLIS3 GMPR GPR132 GPR179 GPR26 GPX3 GRHL3 GRIN3B GRIP2 GRM1 GUCY1A1 GXYLT2 GYPC HAS2 HAS3 HCRTR2 HERC5 HKDC1 HLA-DRB4 HLA-E HMCN2 HOATZ HPCAL4 HPGD HPX HRH1 HS3ST2 HS3ST5 HTR1D IL1RAP ITGB4 ITM2C ITPKB ITPR2 KCNB2 KCNF1 KCNJ10 KCNJ5 KCNJ8 KCNK12 KCNK6 KCNK9 KCNMB2 KLHL1 KRT8 LAMP3 LGI2 LIMS2 LMO3 LMX1A LOX LOXL4 LPL LRRC46 LRRC71 LRRC9 LRRIQ1 LRRN4CL MAL MAN1A1 MAP3K19 ME1 MFAP4 MINAR1 MKX MMP19 MNS1 MORN5 MOXD1 MRO MSTN NDST3 NEBL NECAB2 NEGR1 NEK6 NEXN NFATC1 NFIX NIBAN1 NID1 NKX6-2 NMU NPIPA3 NRP1 NTN1 NUPR1 OGDHL OLFM3 OLFML2A OMG OSMR P3H2 PARM1 PARP12 PAX8 PCDH11X PCDH11Y PCDHGC4 PDGFA PDGFRA PDLIM1 PDPN PDYN PIRT PLA2G4A PLAAT4 PLCD3 PLEKHA2 PLPP1 PLSCR1 PLSCR4 PMCH PMP22 PODN PON2 POPDC1 POU3F1 PPP1R16B PROS1 PROX1 PRR18 PRR29 PRRX1 PRSS23 PRSS35 PRXL2C PTCH2 PTER PTPN5 RAB3C RAPGEF5 RASGRF1 RASSF9 RBM20 RETREG1 RIN3 ROPN1L RPGR RSPH1 RSPO1 RTP5 RUNX1 RYR1 S100A10 S1PR3 SCARA3 SCG5 SCRG1 SERPING1 SHANK1 SHISA7 SHISA8 SIAH3 SLC12A5 SLC17A6 SLC26A7 SLC34A2 SLC35D2 SLC47A2 SLC6A17 SLC7A14 SLC7A4 SLC8A3 SLN SMIM5 SMOC2 SNCG SNTB1 SNX7 SOWAHA SPAG1 SPAG6 SPATA17 SPATA18 SPOCK3 SPTSSB SRPX SSPN SSTR1 ST6GALNAC2 STEAP3 STOML3 SULT1C4 SYN3 SYNC SYNJ2 SYNPO SYT13 SYT3 SYTL2 TAFA2 TEKT1 TFEB TGFB1 TGFB2 TGFBR2 TGFBR3 TH TMBIM1 TMEM145 TMEM179 TMEM266 TMEM35B TMEM47 TNC TNFSF12 TPPP3 TRH TRIB3 TRIM47 TRIM58 TRIM7 TRPM3 TSPAN12 TSTD1 TTC29 VWA3B VWA5B2 WDR38 WNT3A WNT7A WSCD2 ZC3H12A ZFP36 ZMYND10 ZNF474 ZNF804A
Column: 12868_2021_661_MOESM1_ESM.docx-1-Gene_name_Downregulated
Caption: The iPSCs were generated from 5 controls and 3 NRXN**1**  Additional file 1. Additional figures and tables

Paper: PMC8442436
